Gene lists read by software from the paper's tables and supplementary files (Rummagene). Names were converted to human gene symbols, whatever the organism studied; row order is not kept.

Genes (1205): AACS, AARS2, ABCA1, ABCC1, ABCC10, ABCD1, ABTB2, ACER2, ACKR3, ACO1, ACOD1, ACOT11, ACOT4, ACTMAP, ADAMTS6, ADAMTS9, ADAR, ADAT1, ADAT2, ADCK5, ADM, ADPRH, ADRA1B, ADRB1, ADRB2, AEN, AFTPH, AGFG2, AHDC1, AIF1L, AIFM2, AIRIM, AK7, ALAD, ALDH1A1, ALG14, ALKBH4, ALOX15, ALS2CL, AMHR2, AMIGO1, AMIGO2, AMMECR1, AMOT, ANGPT4, ANKAR, ANKRD1, ANKRD12, ANKRD22, ANKRD33B, ANKRD37, ANKZF1, ANXA9, AOC2, AP1S3, AP4B1, AP4M1, AP5B1, APLN, APPL2, AR, ARFGAP2, ARFGEF3, ARHGAP33, ARHGEF1, ARHGEF17, ARHGEF37, ARHGEF39, ARHGEF40, ARHGEF5, ARHGEF6, ARL10, ARL16, ARL5B, ARL9, ARMC5, ARMCX1, ARMCX3, ARRDC2, ASAP3, ASB14, ASB6, ASB9, ASPN, ASTE1, ATAD1, ATF3, ATG2B, ATOH8, ATP10A, ATP13A3, ATP1B1, ATP2B3, ATP6V0C, ATP7B, ATP8B4, ATPSCKMT, ATXN3L, ATXN7L3, AZI2, B3GNT2, BAG3, BAIAP3, BAMBI, BARD1, BATF2, BBS2, BCAN, BCAS1, BCAT2, BCL2L11, BCL2L14, BDH1, BECN2, BHLHE40, BICD1, BIRC2, BIRC3, BLOC1S4, BMAL2, BMF, BMPER, BRAF, BRIP1, BRPF3, BTLA, C11orf42, C16orf46, C1D, C1orf21, C21orf91, C3AR1, C3orf70, C4orf54, C6, C6orf47, C8orf33, C8orf82, C9orf152, CA13, CAAP1, CACNA1C, CALHM5, CAMKK1, CAND2, CAPN5, CAPS, CASP7, CASP8, CATSPERG, CATSPERT, CAVIN2, CAVIN4, CBX2, CCDC106, CCDC134, CCDC136, CCDC146, CCDC39, CCDC66, CCDC83, CCDC87, CCL2, CCL20, CCN2, CCNE2, CCNI2, CCNJ, CCNO, CCR7, CD200, CD274, CD40, CD44, CD69, CDAN1, CDC25A, CDC6, CDCA7, CDCP1, CDH1, CDH6, CDK4, CDKL2, CDKL4, CDKN2AIP, CDO1, CELSR1, CEMIP, CENPW, CEP131, CERS6, CETN2, CFAP53, CFLAR, CH25H, CHD2, CHERP, CHPF2, CHRD, CHRDL1, CHRM2, CHRNA7, CHRNB1, CHST14, CHTF18, CIDEA, CKLF, CLASRP, CLCN1, CLDN1, CLIC2, CMC1, CMTR2, CNMD, CNN2, CNOT4, CNOT6, CNOT6L, CNTLN, COBL, COBLL1, COCH, COL27A1, COMMD5, COQ8A, CPED1, CPLANE2, CPSF4, CPTP, CRHR2, CRK, CSF1, CSF2, CSPP1, CSRNP1, CSRP2, CTC1, CTLA4, CTNS, CTSC, CTSW, CUL4B, CXCL10, CXCL6, CXCL8, CXorf58, CYP11A1, CYP27A1, CYP51A1, CYP7B1, DAAM2, DACT1, DAPP1, DCLRE1B, DDIAS, DDX11, DDX28, DECR2, DEF8, DENND6B, DGAT1, DGKK, DHCR24, DHCR7, DHRS9, DHX58, DKK2, DLC1, DLX4, DMAP1, DMRTA1, DNAJB14, DNAJC28, DOCK4, DOK6, DOLK, DOLPP1, DOT1L, DPEP2, DPEP2NB, DPH1, DPH6, DPP4, DRAM1, DTL, DTX3L, DUOX1, DUSP5, DUSP6, DVL2, DYNC2I1, E2F2, EEF2K, EFNB2, EGR1, EHD3, EIF2AK2, EIF2S2, ELK3, ELL3, ENAM, ENDOV, ENG, ENKD1, ENTPD1, ENTPD6, ENTPD7, EPHB3, EPHB4, EPM2AIP1, ERICH6, ERLIN2, ERN1, ERRFI1, ESRP2, ETS1, ETS2, ETV4, EXD3, EXO5, EXOC1L, EXTL1, F12, FAAP100, FADS1, FAM120B, FAM131B, FAM168A, FAM171B, FAM20A, FAM219B, FAM241B, FAM3A, FAM3B, FAM50A, FANCF, FANK1, FASN, FAT4, FAXC, FBXL19, FBXL2, FBXO25, FBXO32, FBXO33, FBXO39, FBXW11, FEN1, FEZF1, FGD3, FGF21, FGF7, FGFR2, FHL1, FIGNL1, FKBP5, FKBPL, FLOT1, FMNL2, FMR1, FNDC4, FNDC5, FOSB, FOSL1, FOXS1, FPGS, FRMD3, FRMD8, FRY, FSD1, FST, FSTL3, FZD1, FZD2, FZD7, GABBR1, GABRE, GALNT5, GASK1A, GATA5, GATA6, GBGT1, GBP5, GCNT1, GDNF, GDPD5, GHSR, GIMD1, GINS3, GIPC2, GJA5, GJC2, GKAP1, GLDC, GMPPA, GNAT2, GOLIM4, GORASP1, GP5, GPATCH11, GPR137C, GPR179, GPR183, GPR63, GPR85, GPT2, GPX3, GRB14, GRIN3A, GRK6, GRWD1, GSDMD, GSE1, GTF2E1, GTPBP8, H1-2, H2AJ, HAS2, HASPIN, HAUS5, HBEGF, HDHD3, HECTD3, HEPACAM2, HERC5, HERC6, HES1, HEXD, HGH1, HIGD1B, HIP1, HIPK2, HKDC1, HMGA1, HMOX1, HNRNPD, HOGA1, HOMER1, HOXD13, HPCAL1, HPS6, HROB, HSD11B2, HSD17B14, HSPA1A, HSPA6, HSPA8, HSPH1, HTR2A, HTRA2, HYOU1, ICAM1, ICAM5, ID1, ID3, IDO1, IER3, IFFO1, IFI44, IFI44L, IFI6, IFIH1, IFIT1, IFIT2, IFIT3, IFIT5, IFRD1, IFT46, IGFBP3, IHO1, IKBKE, IKBKG, IL12RB2, IL15, IL16, IL18R1, IL18RAP, IL1A, IL22RA1, IL23A, IL36A, IL4I1, IL6, IL6R, IL7, INHBA, INKA1, INSIG1, INSL6, INTS6L, IPMK, IQCF6, IRAG1, IRAK1BP1, IRAK2, IRF1, IRF5, IRF7, IRF8, ISG20, ISLR, IWS1, JADE1, JAK2, JPT2, JUNB, KANK1, KAT7, KBTBD6, KCNB1, KCND1, KCNJ14, KCNJ15, KCTD11, KCTD21, KDM7A, KDR, KHK, KIF21B, KIF24, KIT, KITLG, KLB, KLF4, KLHL17, KLHL27, KMT5C, KPLCE, KPNA1, KPNA6, LAG3, LAMC2, LAMC3, LAMTOR3, LARP1, LBH, LDB3, LDLR, LETM2, LFNG, LGALS2, LIF, LIG1, LIPG, LIPM, LIPN, LIPT1, LIX1L, LPIN1, LRIF1, LRIT3, LRP2, LRP4, LRRC10, LRRC14, LRRC2, LRRC20, LRRC36, LRRC45, LRRC71, LRRC8C, LRRC8E, LRRFIP2, LRRK1, LRRN4, LRSAM1, LSMEM1, LSS, LTF, LURAP1L, LVRN, LY6G6D, LYRM2, LYSMD2, MAB21L3, MAF, MAFF, MAN1A1, MAP2K3, MAP3K15, MAP3K6, MAP9, MAPK13, MAPK7, MARS2, MASP1, MAST1, MAT2B, MBD2, MC1R, MDFIC, MDH1B, MED29, MEDAG, MEI1, MEIS1, MEP1B, MEPCE, METTL18, MEX3A, MEX3B, MGAT2, MID1IP1, MIIP, MKNK2, MMP1, MMP12, MMP13, MMP3, MMRN2, MNT, MOB1B, MOCS1, MON1B, MORN5, MPI, MPIG6B, MRPL12, MRPL32, MRPL39, MRPL43, MRPL52, MRTFB, MSANTD3-TMEFF1, MSMO1, MT2A, MTERF1, MTG2, MTHFR, MTMR6, MTNAP1, MTRES1, MTRFR, MTTP, MUTYH, MVD, MX1, MX2, MXD1, MXRA8, MYB, MYO10, MYO18A, MYO7A, MYOCD, MYRF, N4BP2L1, N4BP3, NAALADL1, NAB1, NADK2, NAIP, NAMPT, NAT9, NBEAL2, NCKAP5L, NDRG2, NDRG4, NDUFAF3, NDUFS4, NDUFV3, NEB, NEDD4L, NEDD9, NEURL1, NEXMIF, NFE2, NFE2L3, NFIA, NFIL3, NFKB1, NFKBIA, NFKBIB, NFKBIL1, NFKBIZ, NFRKB, NGF, NHSL2, NKIRAS1, NLRC5, NLRP3, NLRX1, NME6, NMI, NOCT, NOG, NOL4L, NOP9, NOS1, NOSTRIN, NOX1, NPAS3, NPR1, NR1H4, NR1I3, NR2C2AP, NR4A2, NR5A1, NRIP1, NRP1, NSUN4, NT5C3A, NTRK2, NUAK2, NUDT18, NUDT9, NXPH2, NYAP1, OGG1, OMD, ORC1, OSMR, OVCA2, OVCH1, OVGP1, OXSM, P2RX7, PAFAH2, PAK3, PALD1, PARM1, PARP10, PARP12, PARP14, PARP8, PARP9, PARS2, PATL2, PATZ1, PCDH10, PCDH18, PCDH7, PCDHA11, PCDHAC2, PCDHB14, PCDHB15, PCF11, PCGF5, PCK2, PCYOX1, PCYT2, PDCD1LG2, PDE10A, PDGFB, PDGFRA, PDZD2, PDZD9, PERM1, PEX11G, PFKFB2, PGAM2, PGBD5, PGGHG, PHF6, PHLDA1, PHLDB3, PI15, PICK1, PIGM, PIK3IP1, PIP4P1, PIP4P2, PIP5K1B, PIWIL2, PKD1L3, PKDCC, PKP2, PLAG1, PLB1, PLCD3, PLEKHA4, PLEKHA7, PLEKHB1, PLEKHF1, PLEKHG4, PLEKHG7, PLEKHH1, PLEKHH3, PLK3, PLSCR1, PMAIP1, PML, PNMA1, PNN, PNPLA3, PNPT1, PNRC1, POLD2, POLE, PPARGC1B, PPCDC, PPFIBP2, PPIE, PPM1K, PPP4R3B, PRELID3B, PRG4, PRICKLE2, PRKAG3, PRMT2IP, PROX2, PRR12, PRR7, PRSS57, PSMB9, PSMC3IP, PSME3, PTGER4, PTGR3, PTGS2, PTP4A2, PUS10, PUSL1, PVR, PXYLP1, PYM1, QTGAL, RAB31, RAB3D, RAB7B, RABEPK, RABL2B, RABL3, RAD52, RAD9A, RAPGEF3, RAPGEFL1, RASA2, RASAL1, RASGEF1A, RASGEF1B, RASGRP1, RASSF4, RBFA, RBL1, RBM43, RBM4B, RCAN1, RCCD1, RCOR2, REC114, REC8, RECQL4, RECQL5, REEP3, REL, RELB, REM1, RETREG2, RGMB, RGS16, RGS19, RGS2, RGS3, RGS8, RHCG, RHOBTB2, RHOF, RIC8A, RIGI, RIN1, RIN3, RIOX2, RIPK2, RMI1, RNASEL, RND1, RNF125, RNF19B, RNF215, RNF41, RNFT2, RNGTT, ROBO3, RP9, RPGRIP1, RPIA, RPP25L, RPS6KA1, RPUSD1, RPUSD2, RPUSD3, RRH, RRM2, RRS1, RSAD2, RSPH3, RTP4, RWDD2A, S1PR1, SAC3D1, SACK1H, SALL2, SAMD9, SAT1, SCUBE2, SCUBE3, SCYL3, SDC4, SEC22C, SEC31B, SEL1L3, SELE, SEMA3B, SEMA6A, SEMA6C, SEMA6D, SERINC5, SERPINB10, SESN1, SETD6, SFXN2, SFXN3, SGK1, SGMS2, SGPP2, SH3PXD2A, SH3PXD2B, SH3RF2, SH3TC2, SHFL, SIAE, SIGMAR1, SIRT4, SIX5, SLAMF7, SLC15A3, SLC16A13, SLC16A4, SLC16A5, SLC17A8, SLC1A2, SLC24A1, SLC25A10, SLC25A24, SLC25A28, SLC25A35, SLC25A46, SLC27A3, SLC28A2, SLC29A3, SLC2A1, SLC2A10, SLC30A2, SLC35H1, SLC38A3, SLC38A4, SLC38A7, SLC40A1, SLC4A8, SLC5A6, SLC60A2, SLC66A3, SLC6A17, SLC9B1, SLCO4A1, SLCO5A1, SLFN11, SLTM, SMAD1, SMAD5, SMAD6, SMAD9, SMAP1, SMARCE1, SMIM15, SMPD2, SMURF1, SNN, SNX33, SNX9, SOX10, SP1, SP100, SPAG1, SPAG4, SPATA2L, SPATA7, SPEF2, SPHK2, SPIDR, SPON1, SPRED1, SPRED2, SPRY2, SPRY3, SPTBN5, SREBF1, SRSF11, ST6GAL1, ST8SIA1, STAC3, STARD13, STARD8, STAU1, STEAP3, STING1, STK40, SUCNR1, SUN1, SUOX, SUV39H1, SVEP1, SWSAP1, SYNPO2, SYTL1, SYVN1, SZT2, TACSTD2, TAF4B, TANK, TAP1, TAX1BP3, TBC1D16, TBC1D2, TBC1D25, TBC1D4, TCF19, TCTA, TDRD7, TELO2, TENT5B, TEPSIN, TERF2IP, TES, TGFB1I1, THAP3, THAP9, THBD, THNSL1, THOC6, THRB, TIFA, TIGAR, TK2, TKFC, TLCD3A, TLE1, TLE4, TLE7, TLR7, TLR9, TMC8, TMCO4, TMEM102, TMEM140, TMEM143, TMEM169, TMEM18, TMEM187, TMEM220, TMEM230, TMEM234, TMEM244, TMEM255A, TMEM268, TMEM42, TMEM50B, TMEM86A, TMEM86B, TMOD2, TMPRSS2, TMUB2, TNFAIP3, TNFAIP6, TNFSF10, TNFSF13B, TNFSF15, TNFSF18, TOE1, TOMM20L, TOR3A, TOX3, TP53INP1, TP73, TPM1, TPM3, TRAM2, TRANK1, TRERF1, TRIB2, TRIM21, TRIM25, TRIM26, TRIM38, TRIM45, TRIM46, TRIM58, TRIM62, TRMT10C, TRMT2A, TRPM4, TSC22D3, TSNAXIP1, TSPAN2, TSPOAP1, TSR3, TSSK3, TTC1, TTC23L, TTC39A, TTK, TTLL4, TUBB1, TYRO3, TYSND1, UBE2G2, UBE2L6, UBXN11, UGT1A1, UHRF2, UNC13C, UQCC5, UQCRB, USP20, USP27X, USP35, USP43, VCPIP1, VEGFC, VEPH1, VIPAS39, VMAC, VPS18, VSIG1, VWA1, WBP1L, WDR26, WDR31, WDR5B, WDR81, WDR87, WDR91, WHR1, WNT2B, XAF1, XRN2, XYLT2, YDJC, YPEL4, YTHDF2, ZAR1L, ZBED5, ZBED8, ZBTB3, ZBTB33, ZBTB46, ZBTB47, ZBTB7C, ZC2HC1B, ZC2HC1C, ZC3H12A, ZC3HAV1, ZC3HAV1L, ZCCHC8, ZCWPW1, ZCWPW2, ZDHHC1, ZDHHC23, ZFAND2B, ZFP36, ZFP69, ZFYVE19, ZHX2, ZKSCAN4, ZMYM3, ZNF12, ZNF132, ZNF135, ZNF185, ZNF205, ZNF219, ZNF227, ZNF234, ZNF239, ZNF268, ZNF311, ZNF318, ZNF32, ZNF397, ZNF512B, ZNF526, ZNF576, ZNF582, ZNF583, ZNF599, ZNF619, ZNF624, ZNF629, ZNF646, ZNF687, ZNF689, ZNF691, ZNF692, ZNF740, ZNF772, ZNF773, ZNF786, ZNF821, ZNF829, ZNFX1, ZSCAN29, ZSWIM7, ZWINT
Column: Table_2.xlsx-Sheet1-gene_symbol
Caption: Click here for additional data file

Genes (35): ATP2C1, BCAS3, BRCC3, BTNL2, CCSER2, CHSY1, CPNE1, DGAT1, DYNC2H1, EEFSEC, EPHA7, FAM171A1, GLS, GPR107, GSK3B, HERC4, HIF1A, MAGI3, MAP3K15, MAP4K5, MRPS27, NAB1, NCKAP1, PHKB, PPP2R5A, RIMS2, SLK, SPG21, ST3GAL4, STAU2, TASOR, TGFB2, TM9SF3, UBAC2, VWA5A
Column: Table_8.xlsx-Sheet1-host_gene_symbol
Caption: Click here for additional data file

Genes (1541): AADACL3, AAGAB, AARS1, ABCC12, ABCG4, ABHD14B, ABITRAM, ABR, ACAA2, ACADSB, ACBD5, ACCSL, ACKR1, ACOT7, ACOX1, ACSBG2, ACSL4, ACSM5, ACTC1, ACTG1, ACVR2B, ADAM12, ADAM17, ADAM19, ADAM7, ADAMDEC1, ADAMTS5, ADAMTSL2, ADCY9, ADCYAP1R1, ADD1, ADGRF1, ADGRF4, ADGRG5, ADIPOQ, ADM, ADRA1A, AFAP1L1, AFM, AFP, AGFG1, AGR2, AGT, AHCYL1, AHSA1, AICDA, AIFM2, AK2, AK3, AK5, AK8, AKAP11, AKAP3, AKR1D1, AKR1E2, AKTIP, ALCAM, ALDH1A1, ALDH1A2, ALDH1L2, ALDH5A1, ALDH6A1, ALG14, ALPL, ALS2, AMD1, AMFR, AMN1, AMOTL2, AMPD1, AMZ2, ANGPT4, ANGPTL5, ANKH, ANKRA2, ANKRD1, ANKRD22, ANKRD29, ANKRD44, ANKRD52, ANTXR2, ANXA3, AP1S3, AP3M1, AP4E1, APH1A, APOBEC3F, AQP4, AQP8, ARFGEF1, ARG2, ARHGAP22, ARHGAP35, ARHGEF12, ARHGEF37, ARID2, ARID5B, ARL14EP, ARL16, ARMC10, ARNT, ARRB1, ARRDC3, ARSB, ASAH1, ASB9, ASF1B, ASGR1, ASIC1, ASTN1, ATAD1, ATE1, ATF3, ATF6, ATG12, ATG4A, ATG5, ATL1, ATP1B1, ATP1B3, ATP2C1, ATP5F1B, ATP5PD, ATP6AP1, ATP6AP2, ATP6V0A2, ATP6V0B, ATP6V1B1, ATP6V1G3, ATP9A, ATRN, ATXN7L3, AUH, AXIN1, B3GALNT2, B3GNT3, B4GALT2, BACE2, BACH1, BAG2, BARX2, BBS9, BCAR1, BCAS1, BCAS3, BCL2L12, BCL2L13, BCL2L14, BCS1L, BDH1, BGN, BHLHE40, BMP3, BMP4, BPIFB1, BRF2, BRIP1, BTF3L4, BTK, BUB1, BYSL, C19orf81, C1QA, C1QTNF7, C1R, C1S, C1orf50, C1orf94, C20orf202, C2CD2, C4BPA, C6orf58, C7, C8orf34, C9orf152, CA1, CA11, CA12, CA2, CA5A, CAB39, CAB39L, CADM3, CALHM3, CALN1, CAMK2A, CAMK2G, CAND1, CAP1, CAPN1, CAPN3, CAPN5, CAPN6, CAPN7, CARTPT, CASP3, CASP6, CASP7, CCDC122, CCDC126, CCDC158, CCDC22, CCDC42, CCDC62, CCDC63, CCDC93, CCL28, CCL7, CCNG1, CCNG2, CCNI, CCNL2, CCNQ, CCT3, CD164, CD164L2, CD177, CD1E, CD2, CD200, CD274, CD40, CD44, CD53, CD69, CD72, CD79A, CDC73, CDCP1, CDH20, CDH5, CDH7, CDK1, CDK14, CDK3, CDK4, CDK5RAP3, CDK7, CDKL3, CDKN1B, CDO1, CDV3, CDX1, CEACAM16, CEACAM19, CELF1, CENPN, CENPU, CEP44, CERS3, CERT1, CES4A, CES5A, CFAP161, CFAP20DC, CFAP52, CFAP57, CFAP61, CFL2, CHCHD3, CHCT1, CHEK2, CHFR, CHI3L1, CHI3L2, CHP1, CHRD, CHRNA1, CHRNA3, CHRNB3, CHURC1, CIAO3, CIB1, CIMIP4, CINP, CISD2, CLDND1, CLEC12B, CLEC5A, CLINT1, CLTC, CLUL1, CLVS2, CMBL, CMC1, CNBD1, CNGA2, CNIH4, CNMD, CNNM4, CNOT1, CNOT2, CNOT6L, CNTN1, COA7, COMMD1, COPRS, COPS5, COPZ1, COQ10B, COQ8A, CPA6, CPE, CPEB4, CPN1, CPNE9, CPO, CPQ, CPSF3, CPT1B, CRAT, CRBN, CREB1, CRELD1, CRIM1, CRIPTO, CRK, CRNKL1, CRYZL1, CSNK1D, CST7, CTDSP1, CTDSP2, CTHRC1, CTLA4, CTPS2, CTSS, CTTN, CTTNBP2, CTU2, CUEDC1, CUEDC2, CUL3, CXorf58, CYB5B, CYB5D1, CYBRD1, CYP24A1, CYP26B1, CYP27C1, CYP2B6, CYP2E1, CYP4B1, CYP4V2, CYP7B1, CYTH4, DAP3, DAPL1, DAPP1, DAZAP2, DCAF11, DCAF13, DCAF7, DCST2, DCSTAMP, DCTN2, DCUN1D3, DCUN1D4, DDAH1, DDC, DDOST, DDR2, DDRGK1, DDX41, DDX59, DDX6, DEF6, DELE1, DENND10, DENND5B, DFFA, DHRS7C, DHX57, DHX58, DIS3L2, DKK1, DLC1, DNAH7, DNAJB4, DNAJB5, DNAJB6, DNAJC16, DNASE2B, DOK2, DOP1A, DPEP1, DPEP2, DPY19L2, DPYD, DPYSL2, DRC1, DRC2, DRD2, DRG1, DRGX, DSCC1, DSEL, DSN1, DTX3, DUOXA1, DUSP10, DUSP29, DYDC2, DYM, DYNLL2, DYNLT1, DZANK1, DZIP1, ECH1, ECHDC3, ECRG4, ECSIT, EDEM3, EDNRB, EEF1G, EEF2, EEFSEC, EFCAB3, EFHB, EFNA5, EGLN1, EHF, EIF2A, EIF2S1, EIF3E, EIF3L, ELAPOR1, ELAVL3, ELF5, ELK4, ELOVL7, ELP1, EMC9, EMP1, EMP2, ENG, ENO2, ENPP1, ENPP3, ENTHD1, ENTPD4, EPB42, EPG5, ERAL1, ERC1, ERLEC1, ERLIN2, ESCO2, ESRP1, ETFDH, ETS1, ETS2, ETV2, EXOC1L, EXOC3L1, EXOC6, EXOSC7, EXT1, F2R, FAABTP, FABP12, FADS1, FAIM2, FAM114A2, FAM117A, FAM13B, FAM161A, FAM168B, FAM184A, FAM187B, FAM217A, FAM3C, FANK1, FBP2, FBXL20, FBXL5, FBXW11, FCGR1A, FCHSD1, FEM1C, FGB, FGFR1OP2, FGG, FHIP2B, FIBP, FKBP6, FLOT1, FLT3, FMNL3, FMO3, FNDC5, FNIP2, FOXJ3, FOXO3, FOXRED2, FRS3, FTH1, FTO, FUCA2, FUNDC2, G2E3, GABRA5, GABRG2, GABRR3, GADD45B, GAL3ST4, GALK2, GALNS, GALNT13, GALNT2, GAREM1, GATAD2B, GCA, GCDH, GCG, GCK, GCLC, GCM2, GDAP2, GDF3, GDI1, GDPD5, GET3, GFPT1, GFUS, GGCX, GHITM, GINS2, GJD2, GLRB, GLT6D1, GLUD1, GLYATL3, GM2A, GNAT3, GNB1, GNL3, GNPAT, GNPDA2, GNPNAT1, GNPTAB, GORAB, GOSR1, GOT2, GPATCH8, GPBP1, GPCPD1, GPD1, GPD1L, GPM6A, GPM6B, GPR137, GPS2, GPT2, GRAMD1B, GREB1, GRHL2, GRHPR, GRIPAP1, GRK5, GRPEL1, GRXCR2, GSDMA, GSG1, GSK3B, GSTA4, GSTM3, GXYLT1, GYG1, GYS1, HACD1, HACL2, HADHA, HAGH, HARS2, HBEGF, HBM, HBP1, HDAC1, HDAC3, HDGFL3, HEBP2, HELLS, HEMK1, HEPACAM2, HEPH, HHIPL2, HHLA2, HIP1, HIPK3, HK3, HLA-DOB, HLTF, HMGCLL1, HMGCR, HNF4A, HNRNPH1, HNRNPLL, HOOK3, HOXC6, HPGD, HPS3, HSD11B1, HSDL1, HSDL2, HSPA9, HSPBP1, HSPH1, HTR2C, HUS1, HYCC1, HYOU1, ICA1L, ID3, IDH1, IDH3A, IDNK, IDO1, IFI30, IFI44, IFI44L, IFIT1, IFNAR1, IFNG, IFNGR2, IFRD1, IFT140, IFT38, IFT54, IFT74, IFT88, IGFBP2, IGSF1, IKBIP, IKZF2, IL17A, IL17F, IL18, IL18R1, IL19, IL1B, IL1RAPL2, IL33, IL34, IL36RN, IL38, IL6ST, ILKAP, INPP5F, INTS14, IQGAP2, IQGAP3, IRAG1, IRF4, ISG20L2, ITGA10, ITGA6, ITGA9, ITIH1, ITIH4, JAM3, JMJD8, JUP, KANSL3, KCMF1, KCNH8, KCNJ8, KCNU1, KCTD1, KCTD20, KDELR2, KDELR3, KDM1A, KDM3B, KDM8, KIAA0513, KIAA1328, KIF14, KIF22, KIF2C, KIN, KIRREL3, KITLG, KLF10, KLF17, KLF3, KLHL12, KLHL15, KLHL2, KLHL24, KLHL25, KLHL27, KLK5, KLK6, KPLCE, KPNA3, KPRP, KRT15, KRT25, KRT40, LAMC1, LAMP5, LANCL1, LAPTM4A, LAPTM5, LASP1, LBR, LCN2, LDLRAD2, LEMD2, LEMD3, LETMD1, LGALS4, LGMN, LHX3, LHX8, LIMK2, LIPA, LIPG, LIPI, LIPN, LMAN1L, LMBR1L, LMCD1, LMNB1, LNX2, LOXL2, LPAR2, LPCAT2, LPGAT1, LPIN2, LPO, LPP, LRCH3, LRP10, LRP6, LRPAP1, LRRC1, LRRC19, LRRC2, LRRC20, LRRC23, LRRC63, LSAMP, LSM14B, LTA4H, LTF, LUZP1, LVRN, LY6G6D, LYPD4, LYPD6, LYSMD3, LYST, MAB21L3, MADCAM1, MAGT1, MAL2, MAN1C1, MAP3K2, MAP3K5, MAPDA, MAPK1IP1L, MAPK3, MAPK6, MAPRE2, MARF1, MAT2A, MATN2, MAX, MBNL1, MBTPS1, MCC, MCCC2, MCFD2, MCL1, MCM3AP, MCM9, MCMBP, MCUB, MDH1B, MECP2, MED13L, MED22, MEF2C, MEIS1, MEIS3, MELK, MEOX1, MEST, METAP1, METAP1D, METTL17, MFAP2, MFAP4, MFAP5, MFNG, MFSD6, MGARP, MGAT5, MGLL, MGST3, MICU1, MICU2, MIEF1, MIF4GD, MITF, MKKS, MKRN2, MLF1, MLF2, MLH1, MLIP, MLST8, MMP1, MMP13, MMP16, MMP24, MMP3, MOB3B, MOXD1, MPLKIP, MPZL2, MR1, MRC1, MRPL2, MRPL32, MRPL38, MRPL39, MRPL47, MRPS11, MRPS18B, MRPS22, MRPS23, MRPS30, MS4A5, MS4A7, MSANTD3-TMEFF1, MTCH2, MTHFD1, MTHFSD, MTMR10, MTMR6, MTRF1, MTX3, MUC15, MVB12B, MYEF2, MYH11, MYL10, MYL12B, MYO1A, MYO1D, MYOM1, NAB1, NABP1, NACC2, NADK, NAGK, NAIF1, NCBP1, NCEH1, NCF2, NCF4, NCSTN, NDC80, NDST1, NDUFA10, NDUFA3, NDUFAF5, NDUFB6, NECAP2, NEDD4L, NEDD9, NEK11, NEK3, NEK6, NELFCD, NEO1, NEURL1, NFAM1, NFATC3, NFE2, NFKBIA, NFKBIZ, NHLRC2, NHLRC3, NIPAL2, NIPAL3, NKAIN1, NKAIN3, NKIRAS1, NMBR, NME1-NME2, NME8, NOL7, NOX1, NPEPPS, NPHS2, NPPB, NR3C1, NRP2, NRSN2, NSDHL, NSL1, NSUN5, NTMT2, NTS, NUB1, NUBP1, NUP214, NUP50, NUS1, NUSAP1, NXPE4, OCEL1, OGDH, OGDHL, OLFM4, OLFML3, OLR1, OOEP, OPA1, OR5BS1, ORAI3, ORC3, OSBPL11, OSBPL8, OTOP1, OTUB1, OTX2, OVGP1, OXSM, PAAF1, PABPC4, PAK2, PALB2, PAMR1, PANK3, PANX3, PARN, PARP11, PARP14, PARP2, PAX8, PBK, PCCA, PCGF5, PCID2, PCNX4, PCSK1, PCYOX1, PCYT2, PDCD1LG2, PDE12, PDE1A, PDE7A, PDGFD, PDGFRA, PDIA6, PDILT, PDK4, PDPK1, PDSS2, PDZK1IP1, PEA15, PELI1, PEX10, PEX13, PEX3, PFKFB1, PFKL, PGAM5, PGAP3, PGBD5, PGC, PGM3, PGM5, PHAF1, PHC3, PHF1, PHF12, PHF6, PHF7, PHYHIP, PHYHIPL, PI15, PICALM, PIERCE2, PIGA, PIGG, PIGH, PIGK, PIGO, PIGS, PIGU, PIH1D1, PIK3AP1, PIK3C2A, PIK3R1, PIP4K2B, PIP4K2C, PITX2, PJA2, PKM, PKN1, PLA2G2D, PLA2G2F, PLA2G3, PLA2G4D, PLAT, PLAU, PLCB4, PLD2, PLEKHA1, PLEKHG7, PLEKHH2, PLPPR4, PLS1, PLXDC2, PM20D1, PML, PMPCA, PNKD, PNLIPRP2, PNOC, POC1A, POLR1C, PON3, POP5, POU2AF1, PPFIBP2, PPIE, PPM1H, PPP1CA, PPP1R16B, PPP1R3C, PPP2R5C, PPP2R5E, PPP3CA, PPT1, PRAME, PRDM5, PRELID2, PREPL, PREX2, PRKAA2, PRKACA, PRKAG2, PRKAR1A, PRKAR2A, PRKCG, PRKD2, PRMT1, PRMT2, PROC, PRODH2, PROP1, PRPF19, PRPF8, PRR32, PRR5L, PRRG1, PRSS58, PRXL2B, PSAP, PSMB1, PSMB5, PSMB8, PSMB9, PSMC3, PSMD11, PSMD14, PSMD5, PSME2, PSMF1, PSMG2, PSPH, PSTPIP2, PTCD3, PTDSS1, PTGR3, PTGS2, PTP4A2, PTPRB, PUS1, PYM1, RAB14, RAB18, RAB22A, RAB32, RAB5A, RABEPK, RABGAP1L, RACK1, RAD21L1, RAD23B, RAD51AP2, RAD52, RAD54L, RANBP1, RAP1GAP2, RAPGEF5, RARS2, RASGRP1, RASGRP2, RASL10B, RBBP4, RBBP7, RBM10, RBM11, RBM43, RBM46, RCAN3, RDH11, RDH5, REEP1, REEP3, REEP6, RETREG1, RFC2, RFC3, RFX7, RGL3, RGP1, RGS19, RGS2, RGS4, RGS7BP, RHAG, RHBDD1, RHBDL2, RHEBL1, RHNO1, RIBC2, RIMS3, RIOK2, RIPK1, RMND5A, RND1, RNF11, RNF121, RNF144B, RNF145, RNF150, RNF167, RNF170, RNMT, RNPC3, RNPEP, RORA, RPAP2, RPP40, RPRD1A, RTCB, RTN4R, RTP4, RUBCNL, RWDD4, RXFP2, RXRB, SAR1A, SARAF, SASS6, SCD, SCN3B, SCRN1, SCYL1, SCYL3, SDF2, SDF2L1, SDF4, SDHB, SDS, SEC23B, SEC31B, SEC61A1, SEMA3C, SEMA4D, SEMA4G, SEPHS1, SEPTIN11, SERBP1, SERF2, SERINC3, SERINC5, SERPINA7, SERPINB10, SERPINB11, SERPINB12, SERPINB7, SERPINE2, SERPINH1, SERPINI1, SESN3, SF3B3, SFXN1, SGCB, SGK1, SH2B3, SH2D3C, SH2D4B, SH3GL2, SHF, SHMT2, SHOC2, SHPRH, SIAE, SIRT3, SIX2, SKP1, SLA, SLC10A2, SLC10A4, SLC10A7, SLC13A1, SLC13A5, SLC18A1, SLC1A2, SLC22A5, SLC22A6, SLC25A15, SLC25A17, SLC25A20, SLC25A27, SLC25A33, SLC26A4, SLC28A3, SLC29A1, SLC2A3, SLC2A5, SLC30A2, SLC35B1, SLC35C1, SLC35D1, SLC35F6, SLC37A3, SLC37A4, SLC38A4, SLC38A5, SLC41A2, SLC43A1, SLC44A3, SLC50A1, SLC6A15, SLC71A2, SLC7A10, SLC7A7, SLC9A9, SMAD9, SMARCC2, SMG5, SMG6, SMIM33, SNAP25, SNAPC3, SNCA, SNRPN, SNTG1, SNX27, SNX5, SOX5, SPACA1, SPATA16, SPATA17, SPATA19, SPATA2L, SPATA6L, SPIN1, SPINDOC, SPMAP2, SPMIP4, SPMIP9, SPOCK1, SPOPL, SPPL3, SPTLC3, SRFBP1, SRP54, SSR1, SSR3, SSR4, SST, SSX2IP, ST18, ST3GAL1, ST3GAL6, STAG2, STAM, STAR, STARD3, STARD6, STAT1, STAT2, STAT3, STEAP4, STK17A, STK32A, STK32C, STK39, STK4, STOML2, STON2, STPG1, STRADA, STUB1, STX4, STX8, STXBP2, SUB1, SUCNR1, SULF2, SUMF1, SUN5, SUPT20H, SYCP2L, SYDE2, SYK, SYNDIG1, SYNDIG1L, SYNPO2, SYT11, SYT6, SYTL3, SZT2, TAB1, TAB3, TACSTD2, TAF13, TAF1A, TAPBP, TAPT1, TASP1, TAT, TAX1BP1, TBC1D21, TBL1XR1, TBPL1, TBPL2, TBX18, TCEA1, TCF12, TCFL5, TCN2, TDRD9, TDRKH, TEF, TEKTL1, TENT4A, TES, TESMIN, TEX11, TEX36, TEX46, TEX50, TFAP2D, TGDS, TGFBR3, TGM6, THEM5, THEM6, THG1L, THNSL2, THRAP3, THTPA, THYN1, TIA1, TIMM44, TIMP3, TIPARP, TKTL1, TLE7, TM4SF18, TM9SF4, TMBIM6, TMCO1, TMED1, TMEM135, TMEM164, TMEM165, TMEM171, TMEM176A, TMEM207, TMEM231, TMEM244, TMEM52B, TMEM61, TMEM69, TMEM86A, TMPRSS11D, TMPRSS2, TMPRSS3, TMPRSS4, TMPRSS7, TMX1, TNFAIP6, TNFRSF21, TNFRSF8, TNPO3, TOGARAM2, TOMM70, TOP2B, TOPBP1, TOR1AIP2, TOR2A, TP73, TPD52, TPGS1, TPMT, TPP1, TPRKB, TPST2, TRAF1, TRAF6, TRAFD1, TRAM2, TRAPPC9, TRAT1, TRIM15, TRIM25, TRIM39, TRIM4, TRIM50, TRIM58, TRIM63, TRIML1, TRIP13, TRMO, TRMT61A, TRNT1, TRPA1, TRPT1, TRPV2, TSN, TSPAN3, TSPAN31, TTC17, TTC34, TTC39A, TTPAL, TUBA8, TUBAL3, TUBB, TUBGCP4, TVP23A, TXNDC11, TXNIP, TYRP1, UACA, UBA1, UBA7, UBAC1, UBALD2, UBAP1, UBE2B, UBE2E1, UBE2J1, UBE2R2, UBE2T, UBE2Z, UBE3B, UBE3D, UBE4A, UBFD1, UBTD1, UCK1, UCKL1, UFM1, UGCG, UGT1A1, UMOD, UNC13B, UPK2, UPK3A, USP14, USP24, USP38, USP4, USP5, USP9X, UTP6, VAX2, VEGFA, VGLL1, VIP, VNN1, VPS18, VRK3, VSIG2, VTI1B, VWA3A, VWA5A, WARS2, WDPCP, WDR11, WDR12, WDR19, WDR41, WDR72, WFDC8, WNT5A, WNT5B, WRAP73, WSB1, WWTR1, XAF1, XCL1, XRCC2, XRCC4, YAP1, YBEY, YEATS2, YIPF4, ZC2HC1B, ZC3H11D, ZCCHC24, ZDHHC13, ZDHHC20, ZDHHC23, ZDHHC4, ZDHHC6, ZFAND3, ZFAND5, ZFPM2, ZIC4, ZMYND10, ZMYND11, ZMYND12, ZNF207, ZNF248, ZNF268, ZNF282, ZNF333, ZNF385D, ZNF410, ZNF432, ZNF536, ZNF618, ZNF689, ZNFX1, ZNRD2
Column: Table_6.xlsx-Target_predict_annotation-target_gene_symbol
Caption: Click here for additional data file

Genes (720): AANAT, ABCB11, ABCB7, ABCF1, ABHD14A, ABHD14B, ABTB2, ACIN1, ACKR4, ACO1, ACOT12, ACP3, ACTG1, ACTR10, ACTRT3, ADIPOQ, AGTRAP, AHDC1, AKT1S1, ALAS1, ALKBH3, ALOX5AP, ANKAR, ANKRD28, AP1AR, APLN, APOBEC4, APOE, APOF, APOO, APOOL, ARHGAP18, ARHGAP9, ARHGEF25, ARID4A, ARID5A, ARK2C, ARL4D, ARL5A, ARNT2, ARPC5, ARRB2, ASB10, ATP5MJ, ATP6AP1, ATP8B4, B2M, B3GALT5, B4GALNT1, BAG3, BAHCC1, BANK1, BCAN, BCAS1, BCL2, BCO2, BLMH, BMS1, BOLA1, BTAF1, BTD, BZW2, C11orf58, C14orf119, C17orf67, C19orf47, C1QL4, C1R, C1RL, C1S, C3orf38, C5orf15, C6orf15, C7orf25, C9orf152, CA13, CACNB3, CALU, CAT, CCDC106, CCDC171, CCDC191, CCDC196, CCDC3, CCDC80, CCER2, CCKAR, CCL2, CCL20, CCN2, CCNB1IP1, CCNI2, CD163, CD1D, CD200, CD274, CD44, CDC5L, CDK2, CDKN2AIP, CDSN, CDV3, CEBPE, CEMIP, CEP97, CFAP263, CFAP45, CFAP73, CGGBP1, CH25H, CHCHD7, CHGA, CHIC2, CHPF2, CHST11, CHST12, CILP, CIMIP6, CLASRP, CLDN1, CLIC2, CLPTM1, CLXN, CMTR2, CNGA3, CNOT8, CNPY2, COBLL1, COPS7B, COPZ2, COQ10A, COQ5, COX6B2, CPLX1, CPSF3, CPSF6, CRABP2, CRADD, CRYZ, CS, CSNK1G3, CSTF3, CTSC, CUL3, CX3CR1, CXCL14, CXCL8, CYGB, DAW1, DCLK3, DCTN2, DDIT3, DDX21, DDX23, DDX27, DDX50, DDX54, DGKA, DHDDS, DHRS9, DIPK2A, DMPK, DNAJB4, DNAJC13, DNAJC22, DNASE1L1, DNMT3A, DOLPP1, DR1, DRAM2, DRAXIN, DRC11L, DRC2, DRD3, DRD5, DSP, DTX3, DTX3L, DUSP23, DYNC1I2, EGR1, EGR3, EIF4E, EIF5, EMD, EMG1, EMILIN2, EPB41L2, EPN1, ERGIC2, ERRFI1, EVX2, F8, FABP3, FAF2, FAM124B, FAM168A, FAM171B, FAM184B, FAM3A, FAM3B, FAM50A, FAM76A, FAP, FARSB, FAXDC2, FBLL1, FBXL7, FBXO17, FBXO31, FBXO33, FCGR2B, FCGR3A, FCRL6, FGF1, FGR, FIBIN, FKBP11, FKBP9, FLNA, FLYWCH2, FN3KRP, FNDC3B, FOXF1, FOXL1, FSTL1, G3BP1, GABARAPL1, GABBR1, GADD45A, GAR1, GARIN1A, GARIN1B, GBGT1, GBX1, GCA, GDI1, GEMIN5, GET1, GHSR, GIPC2, GIPR, GLI1, GLRA1, GLS, GLS2, GNAI2, GNG12, GOLIM4, GOLPH3, GOLT1A, GPHN, GRB14, GRB2, GRIFIN, GRK7, GRM2, GSTA1, GTF2E1, H1-3, H2AC20, H2AC21, H2BC21, HACD1, HAND1, HDAC7, HDGF, HEPACAM2, HERC6, HGD, HIPK4, HMGN1, HMGN3, HNRNPAB, HOMER1, HOXD1, HOXD10, HOXD12, HOXD13, HOXD3, HOXD8, HSP90AA1, HSPA1A, HSPA1L, HSPA6, HSPA9, HSPB1, HSPBAP1, HSPH1, IFI6, IFIH1, IFITM5, IFRD1, IFRD2, IGIP, IKZF4, IL18, IL22, IL23A, IL26, IL36A, IL4I1, IL7, ING2, INHBC, INHBE, INSL6, INSRR, IQCF1, IQCF2, IQCF5, IQCF6, IRAK3, IRF8, IRS1, ISG15, ISG20L2, ISOC1, ISOC2, ITGAV, ITGB1BP1, ITGB6, ITPK1, ITPRIPL1, JMJD6, KCNC4, KCNJ6, KCTD7, KDSR, KIAA1217, KIAA1549, KIF3A, KIF5A, KIFBP, KITLG, KLHL17, KLHL33, KPNA1, LAGE3, LAMC2, LARP1, LCA5L, LEO1, LFNG, LIMK2, LIN28A, LIN54, LIPA, LIPG, LLPH, LMO7, LOXL1, LPCAT3, LPIN2, LRIT3, LRPAP1, LRRC58, LSM2, LSMEM1, LYZ, MAGI2, MAN1A1, MAP3K8, MAP6, MARCHF5, MBD2, MBLAC2, MBOAT7, MED11, MED25, MED28, MEIOSIN, MEIS1, MET, METTL17, METTL23, METTL25B, MFSD11, MIP, MMP19, MON2, MRPL17, MRPL24, MRPL44, MRPS12, MSANTD3-TMEFF1, MSC, MTHFR, MTHFSD, MTMR11, MTPAP, MTX2, MX1, MX2, MXD1, MYO10, NAAA, NABP1, NAMPT, NAT10, NBR1, NCAPH, NCMAP, NDRG1, NDRG2, NDUFB4, NDUFB6, NEB, NES, NEU1, NFE2L1, NFE2L2, NFKB1, NFKBIZ, NHP2, NKAIN1, NKIRAS1, NKX2-3, NLRC5, NMNAT2, NOC2L, NOP58, NOX5, NPTN, NR4A2, NRDE2, NT5C3A, NUP62, NUPR2, NXPE3, OCRL, OLR1, OPN1SW, OPRK1, OR10D3, OR11H4, ORMDL1, OSBP2, OSGEP, OSGEPL1, OSGIN2, OTOP1, OTUD6B, OTUD7B, OVCH1, P4HA2, PAN2, PARM1, PARP14, PARP16, PARP2, PARP9, PATL2, PATZ1, PCBP4, PCDHB15, PCDHGA1, PCDHGA2, PDCD1LG2, PDE6D, PDK2, PDLIM4, PDRG1, PDZD2, PEAK1, PELP1, PERM1, PGGHG, PHB2, PHKG1, PHLDB2, PHYKPL, PIGL, PIK3IP1, PIP4K2C, PIP4P1, PLAC8L1, PLAG1, PLCXD2, PLD3, PLEKHN1, PLGRKT, PLOD2, PLSCR1, PLSCR4, PLVAP, PLXNA3, PMAIP1, PMEL, PMEPA1, PNPT1, POC1A, POFUT3, POP5, PORCN, PPP1R9B, PPP4R3B, PRCC, PRCD, PRKAG1, PRR15, PRUNE2, PRX, PSMA3, PSMA8, PSMC1, PSMD6, PTMA, PTOV1, PTPN6, PUM1, PUM3, PYM1, QPCTL, QTRT2, RAB18, RAB26, RAB39B, RAB40B, RAB5B, RABGGTB, RABL3, RALGAPB, RARS1, RBM26, RBM3, RBM45, RD3L, REC114, REEP2, RELB, RELT, RFC4, RGS12, RGS16, RHBDF2, RICTOR, RIF1, RIGI, RIOK3, RIPK2, RMND5B, RNASEL, RND1, RNF10, RNF125, RNF138, RNF144A, RNF44, RNF7, RORC, RP9, RPH3A, RPIA, RPL10, RPL28, RPL29, RPS6KA1, RRH, RRP15, RRP9, SAMD14, SAMD9, SAPCD1, SAT1, SAXO6, SCUBE2, SDAD1, SDR16C5, SEMA3B, SEPTIN8, SERINC2, SERPINE2, SERPING1, SERPINH1, SF3B1, SGCA, SGMS2, SH2D2A, SHISA7, SIX5, SLAMF8, SLAMF9, SLC10A1, SLC1A2, SLC25A12, SLC25A28, SLC27A6, SLC29A4, SLC2A12, SLC2A9, SLC30A4, SLC35D4, SLC38A1, SLC38A2, SLC38A3, SLC39A2, SLC44A4, SLC6A17, SLC6A4, SLC7A8, SLFN11, SMARCD3, SMC3, SMIM9, SNRNP40, SNRNP48, SNX11, SNX18, SOCS2, SP100, SPATS1, SPP1, SPRYD4, SRRM1, SRRM3, SS18, STAM, STAM2, STAT1, STAT2, STOML1, STX8, SULT1B1, SUOX, SV2A, TAF7, TAGLN2, TBC1D17, TBC1D25, TBPL1, TDRD9, TEP1, TEX12, TEX264, THAP9, THEM4, THEM5, TIFA, TIMELESS, TLR9, TM2D1, TMC4, TMEM106A, TMEM106C, TMEM128, TMEM190, TMEM213, TMEM236, TMEM52B, TMOD3, TMPRSS2, TNFSF10, TNFSF13B, TOPBP1, TOPORS, TPCN1, TPPP2, TRANK1, TRDMT1, TRIB1, TRIM27, TRIM39, TRIM69, TROAP, TSEN34, TSLIG3B, TTC5, TTLL9, TUBA1C, TWF2, TXN, TXNRD1, TYW3, U2AF2, UAP1, UBB, UBE2B, UBE2E1, UBE2E3, UBE2L6, UBE2S, UBE2W, UBL4A, UHMK1, USP53, UVSSA, VDAC1, VDR, VGLL3, VPS4B, VSIG8, VWA3B, VWA7, WDR20, WDR5B, WIPI2, WNT1, XKR7, XPNPEP2, XPO1, XTBD1, YPEL4, YWHAG, ZBTB11, ZC3H15, ZCCHC14, ZCCHC9, ZFYVE16, ZMYND15, ZNF26, ZNF300, ZNF507, ZNF605, ZNF654, ZNF784, ZNF84, ZNFX1, ZSWIM2, ZSWIM4
Column: Table_7.xlsx-Sheet1-target_gene_symbol
Caption: Click here for additional data file

Paper: PMC9751015
